Paper: PMC11585794
Gene lists read by software from the paper's tables and supplementary files (Rummagene). Names were converted to human gene symbols, whatever the organism studied; row order is not kept.

Column: mmc1.docx-0-Human_Gene
Genes (7): SLC40A1 PTGS2 GPX4 TXNRD1 SOX2 TXN SLC7A11
